Paper: PMC8059806 (part 3 of 52)
Gene lists read by software from the paper's tables and supplementary files (Rummagene). Names were converted to human gene symbols, whatever the organism studied; row order is not kept.

Column: pone.0249406.s001.xlsx-29e-Unnamed_1
Genes (1557): AARD, ABAT, ABCC5, ABHD17C, ABI3BP, ABLIM3, ABR, ABTB1, ACBD3, ACOT11, ACP2, ACSBG1, ACSS3, ACTC1, ACTR10, ACTRT3, ACVR1, ADAM23, ADAMTS1, ADAMTSL3, ADCY7, ADCYAP1, ADD2, ADGRD1, ADGRF5, ADGRL3, ADHFE1, ADIPOQ, ADORA1, ADORA2B, ADORA3, ADRA1A, AFAP1L2, AFF1, AHCYL1, AK4, AK9, ALAD, ALDH1L1, ALDH7A1, ALDH8A1, ALDH9A1, ALG11, ALKBH2, ALPK2, ALS2CL, AMMECR1L, AMOTL2, AMT, AMZ2, ANGPTL2, ANKFY1, ANKRD26, ANKRD27, ANKRD46, ANKRD6, ANKRD65, ANKS4B, ANKS6, ANXA4, ANXA5, ANXA6, AOC3, AOX1, AP1M1, AP3D1, APBB2, API5, APLF, APOA4, APOA5, APOLD1, AQP1, ARFGAP2, ARHGAP18, ARHGAP36, ARHGDIB, ARHGEF2, ARHGEF3, ARHGEF40, ARIH2, ARL4A, ARL4D, ARL5A, ARLN, ARMC7, ARRB1, ARSB, ART1, ASAP1, ASB16, ASB17, ASB5, ASCC3, ASF1B, ASPN, ATAD1, ATG14, ATOH8, ATOX1, ATP1A2, ATP1B2, ATP1B4, ATP2B3, ATP6V0A2, ATP6V0E2, ATP6V1B2, ATP6V1D, ATP6V1G2, ATP8B1, ATPAF2, ATXN7L3, AURKB, AXIN2, AZIN1, B2M, B3GNT2, B3GNT5, B4GALT1, B4GALT4, B4GALT7, BAALC, BAG3, BAZ2A, BBS4, BBX, BCL2L1, BCL2L13, BEST1, BEX2, BLTP3B, BLZF1, BOD1L1, BOLA3, BORCS5, BRI3, BRWD1, BSDC1, BTC, BTNL2, BUD13, BUD23, C1QTNF6, C20orf173, C3AR1, C8B, CA13, CAB39, CACUL1, CALD1, CALHM4, CAMKV, CAPN2, CAPN3, CAPN5, CAPN6, CAPN8, CASP3, CASP9, CASQ2, CAV1, CAVIN1, CAVIN4, CBLN4, CBR4, CCDC117, CCDC183, CCDC27, CCDC32, CCDC97, CCKBR, CCL2, CCL22, CCL24, CCL3, CCNDBP1, CCNL2, CCR1, CCSAP, CCT3, CCT5, CD14, CD1A, CD244, CD247, CD27, CD300LG, CD38, CD40LG, CD44, CD46, CD52, CD58, CD79A, CD82, CD99, CDC26, CDC42BPG, CDC42EP4, CDC42SE1, CDC7, CDH11, CDIPT, CDK19, CDK9, CDKL2, CDKN2B, CDO1, CDS2, CDV3, CDYL, CELF1, CELF4, CENPI, CENPQ, CERS3, CES4A, CGN, CHAD, CHAF1A, CHD2, CHMP4C, CHN1, CHP2, CHRM4, CHST11, CHST13, CHST4, CHURC1, CIAO2A, CILP2, CIRBP, CKB, CLCN7, CLDN12, CLDN2, CLEC1A, CLEC2L, CLIC2, CLIP1, CLTRN, CLUL1, CMPK2, CMTM6, CNGA2, CNKSR3, CNOT1, CNOT10, CNTNAP5, CNTRL, COA3, COA7, COL11A1, COL3A1, COL6A1, COL8A1, COLEC12, COMMD2, COPZ1, COX10, CPEB3, CPLX3, CPNE2, CPOX, CPPED1, CPT1B, CPT2, CPTP, CREB3L2, CREBL2, CREBZF, CRHR2, CRISPLD2, CRP, CRPPA, CRTAM, CRYM, CRYZL1, CS, CSDC2, CSF1R, CSF3, CSGALNACT1, CSMD3, CSNK1D, CSPG4, CSRP2, CSTF1, CTH, CTHRC1, CTNS, CTSS, CTTN, CTXN3, CUX2, CWC25, CX3CR1, CXCL8, CYB561, CYB561A3, CYBB, CYP27B1, CYP2C19, CYP2E1, CYP2R1, CYP2U1, CYP4V2, CYREN, DAAM1, DAP, DCAF12, DCK, DCP1A, DCUN1D2, DDHD2, DDI1, DDN, DDO, DDX6, DENND4B, DENR, DERL2, DES, DFFB, DGKB, DIRAS2, DIXDC1, DLG3, DLG5, DLL1, DMP1, DNAH17, DNAH5, DNAI3, DNAJB1, DNAJC18, DNAJC24, DNAJC27, DNAJC30, DNAJC5G, DNMBP, DOCK6, DOCK8, DOLPP1, DPP10, DPYS, DPYSL2, DPYSL5, DSC1, DSC2, DSTYK, DTD1, DUS1L, DUSP3, DYDC2, DYNLL2, ECE2, ECHDC1, ECHDC2, EDEM2, EDN1, EDRF1, EEF1A1, EEF1A2, EFEMP2, EFHD1, EFNA4, EGR1, EI24, EIF4E3, EIF4H, ELAVL1, ELMOD1, ELMOD2, ELOVL5, EML4, ENDOD1, ENDOU, ENDOV, ENOPH1, ENTPD7, EPAS1, EPHA2, EPM2A, ERAP1, ERAP2, ERG, ERICH4, ERLIN1, ERLIN2, ERO1B, ESAM, ESRP1, ESRRA, ESS2, ETS2, EVI2A, EXOC8, EXT2, EYA2, F11R, FAABTP, FAM117B, FAM120A, FAM120B, FAM124B, FAM162B, FAM167A, FAM167B, FAM168B, FAM185A, FAM193B, FAM20B, FAM32A, FAM3C, FANCD2, FAS, FBXL16, FBXL22, FBXO25, FBXO3, FBXO36, FBXO44, FCER1G, FCGR3A, FCHO2, FCHSD1, FEM1C, FEN1, FEZ1, FGD1, FGD5, FGF11, FGF2, FGFR1, FGFR2, FIBIN, FILIP1, FKBP14, FKBP1A, FKBP4, FMO2, FMO5, FN3KRP, FNTA, FNTB, FOXJ2, FRMD4B, FRMD6, FRS3, FSHB, FSTL1, FTO, FUT4, FUT8, FXYD3, FXYD6, FZD3, FZD7, G2E3, GAB1, GAB3, GABPB2, GABRA5, GABRB3, GABRP, GAL, GALNT16, GALNT17, GALNT7, GARIN1A, GAS7, GATA4, GATB, GBE1, GDE1, GDF10, GDPD5, GFAP, GFUS, GGA2, GGT7, GHITM, GHRHR, GIMAP4, GIMAP7, GINS1, GJA1, GJB1, GJB2, GJC1, GLCE, GLIPR2, GLMN, GLOD4, GLYR1, GMEB2, GNAI3, GNAO1, GNB1, GNG4, GNG7, GNPDA1, GNPTAB, GNS, GOLGA1, GOLGA4, GOLGA5, GOLGA7, GOLGA7B, GOLM2, GOSR2, GOT2, GPA33, GPAM, GPATCH3, GPC1, GPC4, GPN2, GPR137, GPR146, GPR171, GPR52, GRB10, GRHL1, GRM7, GSDMA, GSG1L, GSS, GSTM1, GSTM2, GTF2H1, GTF3C1, GTF3C2, GTPBP3, GTPBP4, GUCA2A, GUCY1A1, GUCY2F, GZF1, HACD4, HACL2, HAL, HARS2, HASPIN, HCLS1, HDDC3, HDHD3, HEBP1, HECW2, HEMK1, HEPHL1, HGS, HINFP, HINT2, HLA-DMB, HLCS, HLTF, HMG20A, HMGA1, HMGN4, HMMR, HNF1B, HNRNPL, HOMER2, HOXA4, HP1BP3, HPN, HPS4, HRAS, HROB, HSD17B13, HSP90B1, HTR4, IBA57, IFRD2, IFT46, IGBP1, IGF2BP3, IGF2R, IGFBPL1, IGSF9, IHH, IKBKG, IL17D, IL22RA1, IL2RA, IL33, IL36RN, IL37, IL4R, IL6R, ILDR2, ILKAP, INA, INPP5K, INSIG1, IPO11, IPO5, IPO9, IQCC, IRAG1, IRAK1, IRAK4, IRF8, ISCA2, ITCH, ITGA10, ITGA3, ITGA7, ITGAD, ITGB1, ITGB3BP, ITK, ITM2C, ITPR1, ITPRIP, IVD, IYD, JAK1, JARID2, JPH1, JPT1, KANK4, KAT7, KCNA2, KCNA4, KCNAB3, KCNB1, KCNC4, KCNE2, KCNE4, KCNJ10, KCNJ15, KCNMB1, KCNN4, KCNT1, KCTD10, KCTD15, KCTD20, KCTD7, KDELR2, KDM4A, KDR, KHDRBS1, KIAA0319, KIAA1143, KIAA1549, KIF3C, KIFAP3, KIRREL3, KLF12, KLF5, KLF6, KLHL13, KLHL18, KLHL20, KLHL25, KLHL27, KLHL31, KMT2E, KNOP1, KPNB1, KRT72, KRT73, KRT74, KRT75, KRT80, KTN1, KXD1, LAMP1, LAMP2, LAMP5, LANCL1, LAP3, LAPTM4A, LAPTM5, LARS2, LASP1, LBH, LCK, LCORL, LDB3, LDHA, LEPROT, LEPROTL1, LFNG, LGALS12, LGI4, LHFPL2, LHFPL4, LHX3, LHX9, LIAS, LIF, LIN52, LIN7C, LIX1, LMAN2L, LNP1, LONRF3, LRATD2, LRG1, LRRC47, LRRC57, LRRC71, LRRC8D, LSM5, LSS, LTA, LTBP2, LY6G6C, LYPD1, LYRM2, LYSET, LYSMD1, LYSMD2, LYSMD3, LYZL4, LZTS3, M6PR, MADD, MAGI3, MALL, MAMSTR, MAN2A2, MANBA, MANF, MAOB, MAP2K1, MAP2K4, MAP3K8, MAP4K3, MAPK10, MAPK14, MAPK3, MAPK8, MAPKAPK3, MAPKBP1, MARCHF3, MARK1, MARVELD1, MASP1, MAT2B, MBTPS1, MC1R, MCL1, MCM3AP, MDM2, MED15, MED20, MED26, MED6, MEF2A, MEGF10, MEOX1, MEOX2, METAP2, METRNL, METTL21A, MGAT1, MGST2, MICAL2, MICALL1, MID1, MIEN1, MINK1, MLLT3, MOB3B, MOCS3, MOGAT2, MOSMO, MPDZ, MPPED2, MPZL1, MRAS, MRO, MRPL10, MRPL14, MRPL16, MRPL22, MRPL51, MRPS9, MTCP1, MTF1, MTFR1, MTG2, MTSS1, MTUS1, MUC15, MYBPC1, MYCBP, MYLIP, MYNN, MYO10, MYO1C, MYO1G, MYOM2, MYPN, N4BP2L1, NAA15, NAA20, NAIF1, NAPB, NAPG, NAT1, NCALD, NCBP1, NCBP2, NCDN, NCK2, NCOA4, NCOA7, NCOR2, NDC1, NDP, NDRG3, NDRG4, NDST1, NDUFAB1, NECAB3, NECAP1, NECTIN4, NEDD4, NEIL1, NEIL2, NEK6, NEU3, NEUROD6, NF1, NFE2L1, NFKBIE, NHEJ1, NHERF4, NHLRC2, NIT2, NKIRAS1, NKRF, NLRP12, NME8, NMNAT2, NOD2, NOL11, NOL4, NPEPL1, NPLOC4, NR2F1, NR2F6, NRIP3, NRN1, NSF, NSG2, NSMCE2, NSMCE4A, NSUN3, NSUN6, NT5C2, NTF3, NTNG2, NTRK2, NUDCD3, NUDT15, NUDT16L1, NUDT3, NUDT4, NUDT5, NUDT7, NUDT9, NUMA1, NUP214, NUP35, NUP58, NUP93, NUTF2, NWD1, NXPE4, OASL, OLFML1, ORC2, ORMDL3, OSBPL7, OSCP1, OSTM1, OTUB2, OTUD4, OTULIN, OVGP1, P2RY1, P2RY10, P2RY13, P2RY14, P3H2, P4HA2, P4HB, PAAF1, PACSIN1, PACSIN2, PAFAH1B2, PAGR1, PAK1, PAK6, PALM2AKAP2, PANX2, PAOX, PAPOLG, PAQR3, PAQR8, PARD6G, PARP11, PARP4, PASK, PBX4, PCBD1, PCDH1, PCDH12, PCDHGC3, PCNP, PCTP, PDCD7, PDCL, PDE1A, PDF, PDGFD, PDGFRA, PDXDC1, PDYN, PDZD8, PDZK1, PEX11B, PEX14, PEX19, PEX7, PFDN5, PFKFB3, PGAM5, PGAP3, PGAP4, PGK1, PGM5, PHACTR4, PHC2, PHF2, PHF20L1, PHF21A, PHF7, PHYH, PHYHIPL, PIEZO1, PIEZO2, PIGB, PIGM, PIGN, PIGS, PIGY, PIK3CG, PIK3IP1, PIM1, PISD, PITPNB, PKD2, PKIA, PKIB, PKLR, PKM, PLA2G12B, PLA2G15, PLA2G2F, PLAAT1, PLCD4, PLCXD3, PLD3, PLEKHA5, PLEKHB2, PLEKHS1, PLG, PLIN1, PLK2, PLPP2, PM20D1, PMF1, PMM2, PMVK, PNMA8A, POFUT1, POFUT2, POGK, POGZ, POLDIP3, POLK, POLR2E, POLR3D, POLR3GL, POMP, POP4, PORCN, PPARA, PPARGC1A, PPIC, PPIE, PPIL1, PPIL2, PPIL4, PPP1CB, PPP1R14C, PPP1R16B, PPP1R3C, PPP2R2B, PPP2R3A, PPP2R3C, PPP2R5C, PPP2R5D, PRDM1, PRDM8, PRDX3, PRELID2, PRKACB, PRKAG2, PRKCB, PRKCG, PRKX, PRND, PRNP, PRORP, PRPF38A, PRPSAP1, PRR13, PRR15, PRRC2B, PRSS8, PRUNE2, PSAT1, PSD, PSMC3, PSMG2, PSTPIP2, PTAFR, PTCD3, PTDSS1, PTGER4, PTGES3, PTOV1, PTPN11, PTPN18, PTPN9, PTPRF, PTPRN, PTPRR, PWP1, PYCR2, PYCR3, PYGO2, QPCTL, QSOX1, R3HDM4, RAB24, RAB28, RAB3GAP2, RAB40B, RAB6B, RAB7B, RAB8B, RABEP1, RABEP2, RAD1, RAD21, RAD51AP1, RAD51B, RAD51C, RAD51D, RAD9A, RAD9B, RAI14, RALB, RALGAPB, RAP2A, RAP2C, RASGEF1A, RASL11B, RASSF2, RAVER1, RB1, RBL2, RBM14, RBM18, RBM34, RBM7, RBMS2, RCBTB2, RCC2, RDH13, REEP1, REXO4, RFFL, RFWD3, RFX7, RGS1, RGS16, RGS3, RHBG, RHEB, RIC3, RICTOR, RIMKLB, RING1, RIPK4, RMI2, RNASE4, RNASE6, RNASET2, RNF114, RNF125, RNF14, RNF144B, RNF157, RNF168, RNF170, RNF207, RNF216, RNF220, RNF44, RNMT, RNPS1, ROCK1, RP2, RPA2, RPH3A, RPH3AL, RPN2, RPRD1A, RPS6KA5, RRAGB, RRAS2, RRBP1, RRM2, RRN3, RRP12, RRS1, RSL24D1, RSPH1, RSPO3, RUBCNL, RUMY1, RUNX1T1, RXRG, S100A14, S1PR2, S1PR3, SACM1L, SAE1, SAP130, SBSPON, SCAMP5, SCARB2, SCD, SCEL, SCFD2, SCG2, SCGB1A1, SCIN, SCN4B, SCOC, SCP2, SDC1, SDCBP, SDHAF2, SEC23A, SEC31B, SEC61A2, SEC63, SEH1L, SELENOI, SELENON, SELENOT, SEMA4F, SEMA4G, SENP7, SEPTIN11, SEPTIN8, SERINC3, SERPINA10, SERPINA11, SERPINB8, SERPINH1, SERTAD4, SESN1, SETD6, SF1, SFRP1, SFRP4, SFTPB, SGCB, SGCG, SGK1, SGK3, SGO1, SGSH, SH2D2A, SH3D19, SHC1, SHC2, SHD, SIK2, SIKE1, SINHCAF, SIRPA, SLA, SLA2, SLC15A4, SLC17A7, SLC18B1, SLC19A1, SLC1A1, SLC22A7, SLC25A29, SLC25A38, SLC25A44, SLC25A48, SLC27A1, SLC28A1, SLC28A3, SLC31A1, SLC33A1, SLC35A5, SLC37A3, SLC38A10, SLC38A3, SLC38A5, SLC39A13, SLC39A14, SLC39A9, SLC48A1, SLC4A7, SLC4A9, SLC52A3, SLC5A12, SLC6A1, SLC6A15, SLC6A7, SLC6A9, SLC7A6, SLC7A8, SLCO1A2, SMAD5, SMAD9, SMAGP, SMARCAD1, SMARCE1, SMPDL3A, SMTN, SNAPC1, SNCAIP, SNCG, SNRNP27, SNRPB2, SNX12, SNX16, SNX18, SNX2, SNX20, SNX24, SOCS2, SORBS2, SORL1, SOSTDC1, SP7, SPARC, SPATA2, SPATA6L, SPI1, SPN, SPON1, SPR, SPRED1, SPRY1, SPSB3, SPSB4, SQOR, SQSTM1, SRD5A1, SRRD, SRSF6, SS18, SS18L1, SSB, ST13, ST3GAL6, ST6GAL2, ST6GALNAC5, ST8SIA3, ST8SIA4, STAC, STAG3, STARD13, STARD7, STAT1, STAT3, STC1, STING1, STK33, STMN1, STMN2, STRBP, STRN3, STX12, STX17, STX6, STYK1, SUPT4H1, SUPT6H, SUSD1, SUV39H1, SV2A, SV2B, SVOP, SYCE2, SYNDIG1, SYNE1, SYNE2, SYNGR3, SYT4, TAF13, TAF7, TAF8, TAGLN, TAGLN2, TALDO1, TAP1, TAPBP, TAX1BP3, TBC1D16, TBC1D22B, TBC1D4, TCAF1, TCAF2, TCAP, TCEANC2, TCF23, TCHP, TCOF1, TDRD6, TECTB, TEK, TEN1, TENT4A, TESPA1, TFDP2, TFF3, TGFBR2, TGM1, TGM2, THAP10, THAP11, THAP5, THBS1, THEMIS, THNSL2, THRSP, THTPA, TICAM2, TIMCC, TIMM8A, TKFC, TLCD1, TLCD2, TLCD5, TLE3, TLR2, TM2D1, TM7SF3, TM9SF3, TM9SF4, TMBIM4, TMBIM6, TMCC3, TMED3, TMEM119, TMEM139, TMEM143, TMEM144, TMEM171, TMEM184B, TMEM186, TMEM215, TMEM234, TMEM41A, TMEM42, TMEM54, TMEM68, TMEM81, TMEM97, TMOD2, TMPRSS4, TMT1A, TNF, TNFRSF11B, TNFRSF1B, TNFRSF21, TNFSF18, TNK2, TNS1, TOB2, TOM1, TOMM34, TOP3A, TOR1AIP2, TP53BP2, TP63, TPD52, TPD52L2, TPK1, TRAF1, TRAK1, TRAPPC11, TRAPPC3, TRAPPC4, TRAPPC9, TRARG1, TRIB2, TRIB3, TRIM11, TRIM2, TRIM9, TRPM4, TRPM7, TRUB2, TSLIG3C, TSPAN11, TSPAN14, TSPAN2, TSPAN33, TSPEAR, TSPOAP1, TSPYL2, TSPYL4, TTC4, TTC9C, TTLL11, TTLL12, TTYH2, TUBA1A, TUBD1, TWSG1, TXN2, TXNL4B, TYK2, TYRO3, UBA5, UBE2F, UBE2Z, UBE3C, UBE3D, UBL3, UBL4A, UBQLN3, UBR5, UCHL1, UCP3, UGDH, UGT3A1, UMPS, UNC13B, UNC13D, UNG, UPP2, UQCC4, URB2, URGCP, USP12, USP20, USP22, USP24, USP27X, USP34, USP46, USP6NL, USP9Y, UTP15, UTP23, UTP25, UTP6, VAMP3, VASN, VASP, VAT1L, VAV3, VCAM1, VEGFD, VEZF1, VMA21, VPS18, VPS26C, VPS37A, VPS4A, VPS54, VSIG1, VSIG4, VWA1, WASL, WBP2NL, WDR1, WDR25, WDR4, WDR55, WDR75, WDR77, WDR81, WFIKKN2, WHAMM, WIF1, WIPF1, WIPF3, WNT16, WNT2, WNT3A, WSCD1, XBP1, XYLB, YARS2, YBX3, YIPF5, YPEL1, YRDC, YTHDC1, YTHDF1, YWHAG, ZAR1, ZC3H12A, ZC3HC1, ZCCHC12, ZDHHC1, ZDHHC13, ZDHHC14, ZDHHC20, ZDHHC3, ZDHHC6, ZFAND1, ZFAND2A, ZFAND4, ZFAND5, ZFYVE27, ZGPAT, ZMAT3, ZMYM3, ZMYND11, ZMYND8, ZNF181, ZNF19, ZNF266, ZNF3, ZNF341, ZNF346, ZNF410, ZNF576, ZNF644, ZNRF2, ZSCAN12, ZXDC

Column: pone.0249406.s001.xlsx-29e-Unnamed_2
Genes (1645): AADAT, ABCA6, ABCB6, ABCC5, ABCG4, ABHD14B, ABHD5, ABI3BP, ABR, ACBD3, ACO1, ACP3, ACSBG1, ACTR2, ACTR8, ACVRL1, ADA, ADAM12, ADAM19, ADAMTSL3, ADCY6, ADCY7, ADGRD1, ADI1, ADIG, ADORA1, ADPGK, ADPRS, ADRA1A, ADRB3, AFF1, AFG3L2, AGFG1, AGK, AGPAT1, AGPAT4, AGPAT5, AGTRAP, AHSG, AIFM3, AIMP2, AK2, AK3, AK4, AKAP10, AKR1C4, ALDH7A1, ALDH8A1, ALKBH1, ALPL, AMIGO1, AMPD2, ANGEL2, ANGPTL4, ANGPTL7, ANGPTL8, ANK3, ANKIB1, ANKRD13A, ANKRD13C, ANKRD27, ANKRD39, ANKRD40, ANKRD49, ANXA5, AP1B1, AP1G1, AP1S1, AP3M1, AP3S2, APH1A, APOL3, APOLD1, APPL2, AQP1, AQP4, AQP5, AQP8, ARF5, ARFGAP3, ARFRP1, ARHGAP36, ARHGDIA, ARHGEF25, ARHGEF39, ARHGEF4, ARHGEF7, ARMC1, ARMC7, ARMCX6, ARMH3, ARPC3, ARPC5, ARSB, ARVCF, ASAP1, ASB13, ASPH, ATAD1, ATAD2B, ATF6B, ATG13, ATG14, ATG9A, ATP1A2, ATP1B4, ATP2B1, ATP5MC1, ATP6AP1, ATP6V0D2, ATP6V0E2, ATP6V1A, ATP6V1E1, ATP6V1F, ATP6V1H, ATXN7L3, ATXN7L3B, AUP1, AURKB, AVEN, AZIN1, B2M, B3GALT4, B4GALT1, B4GALT2, B9D2, BAG1, BAMBI, BBS2, BCAT2, BCL2L14, BCL2L2, BCL7B, BET1, BET1L, BFAR, BGN, BLCAP, BLOC1S4, BLVRA, BNIP1, BORCS5, BORCS8, BRD3, BRF2, BSDC1, BTBD19, BTC, C19orf44, C1QTNF1, C1QTNF3, C1QTNF6, C1orf216, C20orf173, C2CD2L, C8G, C9, CA14, CA3, CACNA1G, CACNG1, CACNG6, CALCR, CALHM4, CALML5, CAMK1D, CAMK2A, CAMSAP1, CAMTA1, CANX, CAPN3, CAPN7, CARD11, CARMIL1, CARNS1, CASP3, CASP7, CASQ1, CASTOR1, CASZ1, CAVIN1, CBS, CBX6, CCDC117, CCDC120, CCDC28B, CCDC43, CCDC85C, CCDC88C, CCDC97, CCL8, CCN5, CCNB2, CCNG2, CCNI, CCNI2, CCNL2, CCNT2, CCR7, CD151, CD2, CD300LB, CD58, CD82, CD83, CD93, CDC25B, CDC42EP4, CDC42SE1, CDC42SE2, CDC6, CDC7, CDK16, CDKN1A, CDKN2B, CDPF1, CDR2, CDS2, CDV3, CDX1, CENPK, CEP20, CERS3, CHAD, CHADL, CHD2, CHIC2, CHMP3, CHMP6, CHRM4, CHRNB1, CHST14, CHST15, CHSY1, CHTF8, CHUK, CIAO1, CIBAR2, CILP2, CIPC, CIRBP, CLCN2, CLDN11, CLDN12, CLDN2, CLDN4, CLEC1A, CLEC2L, CLIC2, CLIC3, CLK2, CLN6, CLPTM1L, CMPK1, CMTM4, CMTM6, CNGA3, CNIH1, CNKSR1, CNOT10, CNOT6, CNOT8, COA8, COG4, COL11A1, COL15A1, COL2A1, COL4A1, COL4A5, COL5A3, COL6A1, COL6A2, COL6A3, COL7A1, COL8A1, COL9A1, COLGALT1, COMMD9, COPS5, COPS6, COPS7A, COPS7B, COQ9, CORO1C, CORO2A, CORO6, COTL1, COX10, COXFA4L2, CPEB3, CPEB4, CPM, CPNE8, CPO, CPPED1, CPXM1, CPXM2, CRADD, CRBN, CREB3L2, CREB3L3, CRELD2, CRISP3, CRISPLD1, CRISPLD2, CRK, CRTAM, CS, CSE1L, CSGALNACT1, CSMD3, CSNK1D, CSNK1G3, CSPG4, CSRP1, CST3, CTDSP2, CTNND1, CTNS, CTTNBP2NL, CUEDC1, CUX2, CX3CR1, CXCL12, CXXC5, CYB5R1, CYBB, CYP19A1, CYP2F1, CYP2U1, CYP7A1, CYTH4, DAAM1, DAB2, DAPK3, DAZL, DBNL, DBT, DCAF12, DCK, DCLK3, DCLRE1A, DDAH1, DDX49, DDX56, DDX6, DECR2, DENND2A, DENND2B, DENND3, DFFB, DGKD, DHCR7, DIABLO, DIP2B, DIPK1C, DIS3L2, DKK1, DLG3, DLL4, DMRTC2, DNAJB1, DNAJB11, DNAJB2, DNAJC24, DNLZ, DNM2, DNMBP, DOCK11, DOCK5, DOCK9, DOK1, DOK4, DOLPP1, DONSON, DPAGT1, DPH2, DPM2, DPP3, DPYSL2, DPYSL4, DPYSL5, DR1, DRC4, DRC9, DRD1, DRG2, DSC1, DSG1, DSN1, DTD1, DTNA, DUOXA1, DUSP18, DUSP19, DUSP2, DUSP26, DUSP3, DYNLT1, E2F4, EAPP, ECHDC2, EDRF1, EEF1AKMT1, EEFSEC, EEPD1, EFEMP1, EFNA2, EFNA3, EFNB1, EGLN2, EHD2, EHMT1, EI24, EIF2S2, EIF4H, EIF5, EIF5A, ELAC2, ELAVL4, ELF3, ELF5, ELMO2, ELMOD2, ELOVL5, EMC10, EMID1, EMILIN2, EML5, ENC1, ENHO, ENPP2, EPHA1, EPHA4, EPM2A, EPN1, ERCC2, ERCC6L2, ERG, ERLIN1, ERLIN2, ERP29, ERRFI1, ESRP1, ESRP2, ESRRA, ESRRB, ESS2, EVA1B, EVI5L, EXO5, EXOSC10, EXOSC2, F11R, F2R, FAABTP, FABP3, FAHD2A, FAM117B, FAM124B, FAM151B, FAM162B, FAM167A, FAM168B, FAM193B, FAM234A, FAM3C, FAM53C, FAM89A, FBF1, FBH1, FBLIM1, FBXL16, FBXL2, FBXO10, FBXO36, FBXO7, FBXW4, FBXW9, FCHO1, FCRL1, FCSK, FEM1A, FEM1B, FERMT2, FGF11, FGF13, FGF18, FGFR2, FGFR3, FIBIN, FITM2, FKBP14, FKBP1A, FKBP1B, FKBP4, FMO5, FNDC4, FNDC5, FNTA, FNTB, FOS, FOSL2, FOXA3, FOXI1, FOXJ2, FOXN2, FRMD4B, FRRS1, FRY, FSCN1, FSHB, FSTL1, FSTL3, FUCA1, FUT1, FXN, FXYD7, FZD1, FZD10, G6PC1, GAB1, GABRD, GABRP, GADD45B, GADL1, GAK, GALK1, GALNT14, GALNT17, GART, GASK1B, GATA4, GATA5, GATAD2A, GATB, GATD1, GCSH, GDF10, GDPD5, GDPGP1, GFAP, GFER, GFI1, GGA1, GGCT, GID8, GIGYF2, GINS3, GINS4, GJA1, GLO1, GLS, GLT8D1, GLUL, GLYR1, GMEB2, GMIP, GNAI3, GNAL, GNB1, GNB3, GNG3, GNG4, GNG7, GNS, GOLGA7, GOLGA7B, GOSR2, GP2, GPAM, GPN2, GPR17, GPR37, GPR37L1, GPR68, GPR85, GPX7, GRAMD2A, GRAMD2B, GRB10, GRB7, GRK1, GRK3, GRN, GRPEL2, GSTA4, GTPBP2, GUCY2F, GXYLT2, GYPC, GZMA, H2AX, HABP2, HAPLN3, HBP1, HDAC6, HDAC7, HEATR3, HEMK1, HES2, HES5, HES6, HEXA, HEY2, HEYL, HIF3A, HLA-DMB, HLA-DQA1, HMBOX1, HMCN1, HMGCR, HMGN3, HNF4G, HNRNPF, HNRNPH3, HNRNPUL1, HOMER2, HOXA10, HOXD9, HP1BP3, HPCAL4, HPS1, HPS4, HSD17B12, HSD17B6, HSD17B8, HSPA12B, HSPA4, HSPBP1, ID1, ID3, IER2, IFFO1, IFI30, IFNAR1, IFT70A, IGF2, IGF2BP1, IGF2BP3, IGFBP4, IGFBPL1, IGSF9, IKBKB, IKBKG, IKZF2, IL10RB, IL12RB1, IL12RB2, IL16, IL17RB, IL1RN, IMP3, IMP4, IMPACT, IMPDH1, INA, ING2, ING4, INPPL1, INSIG1, INSL3, INTS1, INTS3, INTS5, INTS7, IPMK, IQCK, IREB2, IRF1, ISG20L2, ISLR, ITFG2, ITGA11, ITGA5, ITGB1, ITM2C, ITPRIP, ITSN2, IVD, JARID2, JMJD7, JOSD1, JPH1, JPT1, KBTBD2, KCNB1, KCNIP2, KCNJ10, KCNJ2, KCNMB1, KCNN4, KCNRG, KCNT1, KCTD1, KCTD15, KCTD20, KCTD5, KCTD7, KDELR2, KDELR3, KDM4A, KDM4B, KDM5B, KDM5C, KDR, KHNYN, KIAA1143, KIF18B, KIF24, KIF3B, KLF4, KLHDC1, KLHL12, KLHL18, KLHL29, KLHL8, KNOP1, KPNB1, KRT15, KRT32, KRT35, KRT40, KRT6A, KRT71, KRT75, KRT80, KRT82, KYAT1, KYAT3, L1CAM, LAMA2, LAMTOR1, LAMTOR3, LANCL1, LAPTM5, LARS2, LASP1, LAT, LDLR, LEMD1, LEMD2, LENG8, LEP, LEPROT, LEPROTL1, LHFPL2, LHFPL4, LHPP, LIF, LIMA1, LIMK2, LIMS2, LIN7C, LITAF, LMAN2, LMAN2L, LMTK2, LOXL2, LOXL4, LPL, LRATD1, LRATD2, LRRC20, LRRC23, LSG1, LSM14A, LSS, LTBR, LTV1, LYG2, LYPD1, LYPLA1, LYSET, LYSMD1, LZTS3, MAB21L4, MACROH2A1, MACROH2A2, MAD2L1BP, MAGOHB, MALL, MANBA, MAP1LC3A, MAP1LC3B, MAP2K3, MAP2K4, MAP3K14, MAP6D1, MAPDA, MAPK14, MAPK15, MAPK8, MAPRE3, MARCHF8, MARCO, MARVELD1, MASP1, MAT2A, MAVS, MBD5, MBLAC2, MCAM, MCC, MCEE, MCL1, MCM4, MDM2, MEAK7, MED22, MED26, MEST, METTL14, MFAP2, MFAP3, MFNG, MFSD8, MGST2, MICALL1, MIEF1, MIGA2, MLIP, MLLT11, MLPH, MMP15, MMP2, MMRN1, MOB3C, MOGAT2, MON1B, MORF4L2, MOSPD2, MPDU1, MPP2, MPST, MPZ, MPZL3, MRAS, MRFAP1, MROH6, MRPL1, MRPL13, MRPL14, MRPL15, MRPL36, MRPL4, MRPL54, MRPS18A, MRPS23, MRPS5, MRPS6, MRTFB, MS4A13, MSANTD4, MSR1, MSTN, MSX1, MT1A, MTMR11, MTMR14, MTMR3, MTMR4, MTMR9, MTPN, MTSS1, MTTP, MVD, MXD3, MXI1, MYADM, MYADML2, MYBL2, MYD88, MYL3, MYL6, MYMK, MYO19, MYOZ3, N4BP2L1, NAA50, NAA60, NACC1, NAGK, NAIF1, NAP1L4, NAP1L5, NAPA, NAPB, NAPG, NARF, NAT1, NAT9, NAV1, NBL1, NCALD, NCOA4, NDE1, NDEL1, NDN, NDRG4, NDST1, NDST3, NECAP2, NECTIN4, NEDD9, NEK3, NEU3, NEURL4, NFATC3, NFATC4, NFE2L1, NFIA, NFKB1, NHERF1, NICN1, NID2, NIFK, NINJ2, NIP7, NIPSNAP3A, NKAPL, NKIRAS2, NKRF, NLGN3, NLRP6, NLRX1, NMB, NME1, NME6, NNAT, NOL12, NOL4, NOL6, NOP10, NOXA1, NPLOC4, NR2F6, NRAS, NRBF2, NRBP1, NRBP2, NRIP3, NRSN1, NSF, NSG2, NSMCE4A, NSUN3, NTNG2, NTRK2, NUDCD3, NUDT11, NUDT13, NUDT15, NUDT16, NUDT16L1, NUDT7, NUP35, NWD1, NXF1, NXN, OCA2, OLFML1, OPALIN, ORAI3, ORC5, OSBP2, OSBPL2, OSTC, OTUB2, OTUD4, OXCT1, OXR1, OXTR, P2RY13, P3H1, P3H2, P3H3, P3H4, P4HA2, PADI4, PAFAH2, PAIP2, PAK6, PALM2AKAP2, PAN2, PANX2, PAOX, PAQR3, PAQR9, PARG, PARN, PARP10, PATZ1, PC, PCDH1, PCDHGC3, PCF11, PCGF2, PCGF3, PCGF5, PCIF1, PCK2, PCSK7, PDCD1, PDF, PDGFA, PDGFB, PDGFRA, PDHA1, PDHX, PDK4, PDLIM2, PDLIM7, PDRG1, PEMT, PEPD, PEX11A, PEX11G, PEX14, PEX5, PEX6, PGAP2, PGBD5, PGK1, PGS1, PHC1, PHETA2, PHF5A, PHF8, PHLDA2, PHOSPHO1, PI4K2A, PIAS4, PID1, PIGN, PIK3CG, PILRA, PIM2, PIN1, PINK1, PIPOX, PISD, PKP3, PLA2G2F, PLA2G5, PLA2G6, PLAU, PLCB3, PLCD1, PLCD3, PLCL2, PLEK2, PLEKHA5, PLEKHA8, PLEKHB1, PLEKHD1, PLEKHF2, PLOD1, PLP1, PLPP7, PLPPR2, PLSCR3, PLXNC1, PMM1, PMP22, PNKD, PNP, PNPLA2, POFUT1, POFUT2, POGLUT2, POGZ, POLA2, POLD3, POLE3, POLL, POLR1A, POLR1D, POLR2K, POLR3GL, POMGNT1, POMK, POSTN, POU6F2, PPARGC1A, PPFIA4, PPFIBP1, PPFIBP2, PPIC, PPIP5K2, PPP1CB, PPP1CC, PPP1R14C, PPP1R16B, PPP2CA, PPP2R5C, PPP2R5D, PPT1, PRDM1, PRELP, PRKAB1, PRKCB, PRKCSH, PRMT2, PRND, PRNP, PRPF18, PRPF3, PRPF38A, PRPF40B, PRR15L, PRR3, PSAP, PSAT1, PSEN2, PSMD9, PSME3IP1, PSME4, PSMG3, PSORS1C2, PSRC1, PSTPIP2, PTAFR, PTCD2, PTCH1, PTDSS1, PTHLH, PTK7, PTPA, PTPN18, PTPN7, PTPRCAP, PTPRK, PTPRU, PTTG1IP, PTX3, PUDP, PUF60, PUM3, PUS7, PUSL1, PXMP2, R3HDM4, RAB11FIP2, RAB11FIP3, RAB12, RAB15, RAB30, RAB33B, RAB35, RAB37, RAB3IL1, RAB40C, RAB6B, RAB7B, RAB8B, RABGEF1, RABGGTA, RAC2, RAD51D, RALGAPB, RAMP3, RANBP3, RAP2A, RARG, RASA3, RASD2, RASEF, RASGRP3, RAX2, RBBP9, RBFOX3, RBM19, RCBTB1, RDH13, RDH16, RDH8, RELT, RETSAT, REV3L, REXO1, RFX7, RGS13, RGS16, RGS8, RHBDD1, RHCG, RHOF, RHOT2, RHOU, RIC3, RIC8A, RICTOR, RIMS2, RIN1, RIOK3, RIPK1, RIT1, RLIM, RNASET2, RND1, RND3, RNF128, RNF13, RNF166, RNF19A, RNF214, RNF43, RPL35, RPP25L, RPRD1B, RPS6KA1, RPS6KL1, RRP36, RSAD1, RSPO3, RSPRY1, RTKN, RTL8C, RUSC2, RUVBL1, RXRB, S1PR2, SALL2, SARM1, SASH3, SBNO2, SCAMP2, SCAMP4, SCAMP5, SCARA5, SCARB1, SCARB2, SCEL, SCFD2, SCHIP1, SCN2A, SCN4B, SCPEP1, SCYL3, SDHAF3, SEC16A, SEC23A, SEC31A, SEC31B, SELENON, SELP, SELPLG, SEMA4D, SEMA4F, SEMA4G, SEMA6D, SERBP1, SERF1A, SERPINB9, SERPINH1, SERTAD4, SESN1, SF3B5, SFTPA1, SFXN2, SFXN3, SGCB, SGK1, SGPL1, SH2D2A, SH3GL1, SH3GLB2, SHB, SHC1, SHISA2, SHISA5, SHROOM1, SIDT1, SIDT2, SIK2, SIKE1, SIRT1, SIRT2, SIRT6, SIX5, SKA3, SLA, SLC13A4, SLC16A1, SLC16A13, SLC16A7, SLC1A3, SLC1A4, SLC1A5, SLC22A7, SLC25A12, SLC25A13, SLC25A20, SLC25A22, SLC25A43, SLC25A44, SLC25A51, SLC26A11, SLC28A3, SLC2A1, SLC2A11, SLC2A3, SLC2A6, SLC30A3, SLC31A1, SLC34A1, SLC35A4, SLC35B2, SLC35F5, SLC35G1, SLC35H1, SLC37A2, SLC38A10, SLC38A12, SLC38A7, SLC39A1, SLC39A13, SLC39A9, SLC43A2, SLC44A2, SLC46A1, SLC48A1, SLC49A3, SLC4A2, SLC4A7, SLC6A2, SLC71A2, SLC75A1, SLC7A4, SLC7A6, SLC7A7, SLCO1A2, SMAD9, SMAGP, SMARCE1, SMG7, SMG8, SMPD3, SMPD4, SMTNL2, SMYD1, SNAPC5, SNCA, SNRPB2, SNRPC, SNX11, SNX22, SNX24, SNX4, SOX13, SP1, SP140L, SPAG11B, SPARC, SPART, SPATA13, SPATA2L, SPATS2L, SPDEF, SPEF1, SPEN, SPIN1, SPMIP7, SPN, SPNS1, SPOCK2, SPPL3, SPRY1, SPSB1, SPSB3, SPSB4, SPTAN1, SPTBN1, SPTBN5, SPTSSA, SRD5A1, SRSF10, SS18L1, ST13, ST3GAL6, STAP1, STAR, STARD5, STAT2, STAT3, STING1, STK38, STK38L, STMN2, STMN3, STMP1, STON1, STRADA, STRN3, STX1A, STX3, STX5, STXBP1, SUB1, SUGP2, SULT4A1, SUMO3, SVIL, SWAP70, SYMPK, SYNGAP1, SYT11, TAF11, TAF1C, TAMALIN, TAP1, TAP2, TAPBP, TARBP1, TAT, TBC1D10C, TBC1D7, TBCCD1, TBCD, TBL2, TBX21, TBXA2R, TCAF1, TCF7L2, TCHP, TCIRG1, TCP11, TCP11L2, TDG, TECTB, TELO2, TENT5B, TESPA1, TEX261, TFAP2C, TFB1M, TFEC, TGFB3, TGFBR2, TGM2, THAP10, THAP2, THAP6, THAP8, THBD, THOC2, TIMCC, TIMM10, TIMM13, TIMM22, TIMM8B, TKT, TKTL1, TLCD1, TLCD2, TLE3, TLK2, TMED9, TMEM106A, TMEM117, TMEM120B, TMEM129, TMEM132A, TMEM134, TMEM139, TMEM163, TMEM182, TMEM186, TMEM198, TMEM222, TMEM229B, TMEM25, TMEM250, TMEM38A, TMEM42, TMEM43, TMEM45B, TMEM59L, TMEM63B, TMEM79, TMEM86B, TMEM88, TMEM8B, TMX4, TNFAIP1, TNFRSF10D, TNFRSF1A, TNFRSF1B, TNFRSF4, TNFRSF9, TNFSF18, TNNT2, TNS4, TOM1L2, TOMM20, TOMM34, TP53, TPK1, TPRN, TRA2B, TRADD, TRAF4, TRAF5, TRARG1, TRIB2, TRIM11, TRIM25, TRIM54, TRIM63, TRPM2, TRPM6, TRPS1, TRPV4, TSEN2, TSLIG1, TSPAN1, TSPAN14, TSPAN4, TSPO, TTC14, TTC19, TTC22, TTLL12, TTYH2, TUBAL3, TUBB2B, TUBB4A, TUBD1, TUFT1, TXNL4B, UACA, UBE2G1, UBE2M, UBE2V1, UBE2V2, UBE3C, UBE3D, UBL3, UBN1, UBQLN3, UBR3, UBTD1, UBXN8, UFD1, UGT3A1, ULK1, UNC119B, UNC13B, UNK, UPF3A, UPK1B, UQCC2, URB1, URM1, USF2, USP12, USP18, USP20, USP22, USP3, USP46, UTP23, VAMP3, VAPB, VASH2, VCL, VGLL4, VIPAS39, VMA22, VMAC, VPS18, VPS25, VPS26B, VPS26C, VPS36, VTA1, VTI1A, VWA1, VWA8, WAPL, WASF1, WASF2, WDR4, WDR48, WDR81, WDR83OS, WFDC3, WHR1, WIF1, WRN, WWP1, XBP1, XIRP1, XKR8, XPNPEP1, YBX3, YIPF6, YPEL1, YRDC, YTHDF1, YTHDF3, YWHAE, ZBTB43, ZBTB44, ZBTB7B, ZC3H10, ZC4H2, ZCCHC17, ZCCHC3, ZDHHC5, ZFP36, ZFP36L1, ZFX, ZFYVE27, ZGPAT, ZHX1, ZKSCAN8, ZMYM3, ZMYM5, ZMYND11, ZMYND12, ZMYND8, ZNF135, ZNF19, ZNF2, ZNF205, ZNF3, ZNF341, ZNF346, ZNF362, ZNF384, ZNF438, ZNF500, ZNF502, ZNF592, ZNF668, ZNF677, ZNF750, ZNF75A, ZNF784, ZSCAN12, ZSWIM7, ZXDC, ZYG11B
